Gene lists read by software from the paper's tables and supplementary files (Rummagene). Names were converted to human gene symbols, whatever the organism studied; row order is not kept.

Genes (6): PAX6, PAX2, SOX2, FOXG1, GFAP, GAPDH
Column: research.0273.f1.docx-0-Gene

Paper: PMC10907018
